Source: Rummagene, which extracts columns of genes from supplementary tables. Genes are given as human symbols even where the study used another organism, and not in the table's order.

Genes (7): VHL USP29 DVL1 MYC CDKN1A PTGES CCNA1
Column: main.nxml-Table_1-Gene

Genes (7): DMD PTBP2 MT-CO2 NPM1 IFI27 MDM2 GAP43
Column: main.nxml-Table_2-RNA_type

Paper: PMC11338137
